Paper: PMC12531377
Gene lists read by software from the paper's tables and supplementary files (Rummagene). Names were converted to human gene symbols, whatever the organism studied; row order is not kept.

Column: fneur-16-1661747.nxml-Table_2-Protein_expression
Genes (41): ACADL, ADSS1, AK1, ALPK3, ANKRD2, ART3, BCL2, CA14, CAMK2D, CMBL, CRADD, CSRP3, CYP2J2, DBI, DIAPH1, EGFLAM, FBXO40, GJA8, GPD1, GPD2, HOMER2, ICMT, IGFBP5, INPP4B, KLHL21, LMOD2, MAP3K7CL, MYH1, MYH4, OBSL1, PGM1, PLCL1, PTER, RBM20, SLMAP, TLE1, TM7SF2, TPPP, TRIM63, WDR11, XIRP1

Column: Supplementary_file_1.docx-0-Gene_symbol
Genes (183): ABCF2, ABCF3, ACADL, ADSS1, AGPAT3, AK1, AKAP9, ALDOA, ALDOC, ALPK3, ANKRD2, AP5B1, ARMC8, ARMCX4, ART3, ASXL2, ATP2B2, BCL2, CA14, CAMK2D, CAVIN3, CCNDBP1, CDV3, CGGBP1, CHRAC1, CKM, CLASP1, CLIP1, CLTB, CLTCL1, CMBL, CRADD, CRIP2, CSDE1, CSNK2A2, CSNK2B, CSRP3, CYLD, CYP2J2, DBI, DCAF1, DIAPH1, DIP2B, DIP2C, DNAJA4, DST, DSTN, DYNC1LI1, EEFSEC, EGFLAM, EIF3A, EIF3CL, EIF3D, EIF3L, EIF4E3, EIF4H, ESAM, FBXO40, FDXR, FILIP1, FKBP8, FLII, FLNB, GALK1, GAPDH, GCN1, GJA8, GPD1, GPD2, HOMER2, HSP90AB1, HSPA14, HSPA4, HSPB6, ICMT, IDH1, IGFBP5, IL33, INPP1, INPP4B, JCAD, KLC2, KLHL21, KPNA1, LMO7, LMOD2, LRRFIP1, MAP3K20, MAP3K7CL, MAPKAPK3, MARS1, MKLN1, MLEC, MPHOSPH10, MYH1, MYH4, MYOF, NFIA, NOVA1, NTAN1, NUDT15, OBSL1, P4HA1, PAK2, PALM2AKAP2, PCNT, PDCD11, PECAM1, PFN2, PGAM2, PGK1, PGK2, PGM1, PHKA1, PHKB, PIWIL1, PKM, PLCL1, PLEKHM2, PLXDC2, PRDM2, PSMD8, PSME4, PTER, PTPN1, PTPN11, RAB3GAP2, RBM20, RCSD1, RGMA, RHOT2, RPL10, RPL17, RPL18A, RPL26, RPL27, RPL27A, RPL30, RPL31, RPL35A, RPL37A, RPL7A, RPL8, RPL9, RPS11, RPS23, RPS24, RPS26, RPS28, RPS6KA3, RRAGA, RRAS2, SBF1, SEC24C, SF3B2, SLC12A2, SLMAP, SMTNL1, SPAG9, SRPRA, SRRM2, SYNPO2, TIMM10, TLE1, TM7SF2, TMOD1, TPPP, TRIM54, TRIM63, TRIP11, TRMT1L, TRUB1, TWF2, VAMP2, VARS1, VCP, VPS52, WDR11, XIRP1, YPEL5, YTHDF3, YWHAB, ZER1
